Paper: PMC9018856
Source: Rummagene, which extracts columns of genes from supplementary tables. Genes are given as human symbols even where the study used another organism, and not in the table's order.

Column: 41467_2022_29684_MOESM3_ESM.xlsx-Figure_1-Unnamed_9
Genes (91): ACACA ADRM1 ATXN3 BAP1 C1orf116 CDH1 CPD CSTB CYLD DDX17 DYNC1H1 EEF2 EPN1 FASN FN3KRP FREM2 GPAM GSR HECTD1 HNRNPA3 HSPA9 HSPD1 HUWE1 IGSF1 JOSD2 KHDRBS1 LAMB1 LAMC1 LMNA MAP4 MCCC1 MINDY3 MINDY4 MUC5B MYBL2 NDST4 OTUB1 OTUD1 OTUD4 OTUD5 OTUD6B OTUD7B PARP15 PC PCCA PCCB PDIA3 PDIA6 PKM PPIA PPP1R1B PRDX1 RBCK1 RNF31 SPTBN1 SYN1 TARDBP TBC1D15 TK1 TOM1 TRIM28 TRIP12 TXN UBC UBE2N UBR5 UCHL3 UCHL5 USP10 USP14 USP15 USP19 USP24 USP25 USP28 USP3 USP33 USP34 USP38 USP4 USP42 USP47 USP48 USP5 USP7 USP8 USP9X VCPIP1 YOD1 YTHDC2 ZNFX1

Column: 41467_2022_29684_MOESM3_ESM.xlsx-Figure_S6-Unnamed_1
Genes (89): ADM AGL AK4 ALDH9A1 ALDOA ANXA2 ATF3 B3GNT3 BHLHE40 BNIP3L CAV1 CAVIN1 CAVIN3 CCNG2 CLDN3 CLDN9 DDIT3 DDIT4 DUSP1 EFNA1 EGLN3 ELF3 ENO1 ENO3 ERO1A F3 FAM162A FBP2 FOS FOXO3 GALK1 GAPDH GBE1 GFPT1 GRHPR GYS1 HK1 HS3ST1 HSPA5 IER3 IL13RA1 INHA ISG20 KDM3A LDHA MAFF MIF MXI1 NDRG1 NDUFV3 NFIL3 NSDHL NT5E P4HA1 P4HA2 PDK1 PFKFB3 PFKL PFKP PGAM1 PGF PGK1 PGM2 PIGQ PIM1 PKM PLAC8 PLOD2 POLR3K PRKCA PYGL QSOX1 RBPJ S100A4 SDC1 SDC3 SELENBP1 SERPINE1 SLC16A3 SLC2A1 SLC37A4 STBD1 STC2 TIPARP TPD52 TPI1 VCAN VEGFA VLDLR

Column: 41467_2022_29684_MOESM3_ESM.xlsx-Figure_S6-Unnamed_12
Genes (91): ADM AGL AK4 ALDH9A1 ALDOA ALDOC AMPD3 ANXA2 ATF3 B3GNT3 BHLHE40 BNIP3L CAV1 CAVIN1 CAVIN3 CCNG2 CLDN3 CLDN9 DDIT3 DDIT4 DUSP1 EFNA1 EGLN3 ELF3 ENO1 ENO3 ERO1A F3 FAM162A FBP2 FOS FOXO3 GALK1 GAPDH GBE1 GFPT1 GRHPR GYS1 HK1 HS3ST1 HSPA5 IER3 IL13RA1 INHA ISG20 KDM3A LDHA MAFF MIF MXI1 NDRG1 NDUFV3 NFIL3 NSDHL NT5E P4HA1 P4HA2 PDK1 PFKFB3 PFKL PFKP PGAM1 PGF PGK1 PGM2 PIGQ PIM1 PKM PLAC8 PLOD2 POLR3K PRKCA PYGL QSOX1 RBPJ S100A4 SDC1 SDC3 SELENBP1 SERPINE1 SLC16A3 SLC2A1 SLC37A4 STBD1 STC2 TIPARP TPD52 TPI1 VCAN VEGFA VLDLR
